Gene lists read by software from the paper's tables and supplementary files (Rummagene). Names were converted to human gene symbols, whatever the organism studied; row order is not kept.

Genes (23): DUSP1 DUSP10 DUSP11 DUSP12 DUSP14 DUSP18 DUSP2 DUSP22 DUSP26 DUSP3 DUSP4 DUSP5 DUSP6 DUSP7 MTMR2 MTMR8 PTP4A1 PTP4A2 PTPN18 PTPN2 PTPN3 PTPN7 PTPRE
Column: 41598_2017_Article_17591.nxml--Gene
Caption: cytokines that mobilize the immune system to combat LPS, endotoxins derived from pathogenic gram-negative bacteria**2**  The list of PTPs analyzed in response to LPSDUSP5MKP1DUSP2DUSP3DUSP4DUSP6DUSP7DUSP10DUSP11DUSP12DUSP14DUSP18DUSP22DUSP26PTPREPTPN2PTPN3PTPN7PTPN18PTP4A1PTP4A2MTMR2MTMR8STNS

Paper: PMC5725455
